Paper: PMC12423141
Source: Rummagene, which extracts columns of genes from supplementary tables. Genes are given as human symbols even where the study used another organism, and not in the table's order.

Column: 125_2025_Article_6479.nxml-Table_1-Nominated_genea
Genes (6): SCARB1 LIPC APOH ANGPTL4 NPC1 GALNT2

Column: 125_2025_6479_MOESM2_ESM.xlsx-Table_1-Unnamed_7
Genes (81): PPP1R13B MLXIPL A1CF PCK1 C8orf58 SYN2 GAB2 LYPLAL1 SCARB1 GAS6 GALNT2 CEP68 TUBGCP4 KAT5 R3HDM2 GCK TNFAIP8 LPA DSTYK TET1 APOH SLC2A2 PLA2G12A TMEM106B THADA CCDC93 DSCAML1 SLCO1B1 GAK MEIS1 MAP1A PINX1 ACACB TRANK1 BTN3A3 PCSK6 OSBPL7 PLA2G12B BBS4 ARL15 MAU2 ANGPTL8 CTSB PEMT COL18A1 AFF1 HGFAC NPC1 PDE3B PGS1 GCHFR BCL2 NR1H3 RPS6KB1 GSE1 RMI1 TCEA3 SLC30A8 ANGPTL4 GCKR CD300LG FTO INPP5A DRD2 SLC33A1 TNFSF10 INSR REEP3 VEGFB AOC1 FGF21 PRSS3 ARID2 WWP2 LIPC ABCA1 MAFF CMIP C1orf167 MYRF PEPD
